Paper: PMC13789048
Source: Rummagene, which extracts columns of genes from supplementary tables. Genes are given as human symbols even where the study used another organism, and not in the table's order.

Column: v1.xml-Table_3-Gene
Genes (19): ABCC2 ALDH4A1 ASH1L ATP7B CFTR CUL7 DDX3X EP300 GATAD2B GPT2 IVD KDM4B KRT18 MMUT POLR3B RALGAPA1 SPR USP7 WDR26
